Paper: PMC6690894
Gene lists read by software from the paper's tables and supplementary files (Rummagene). Names were converted to human gene symbols, whatever the organism studied; row order is not kept.

Column: 41389_2019_150_MOESM8_ESM.docx-0-SYMBOL
Caption: Supplementary Table 2
Genes (317): MORC4 ARFGEF3 ZNF594 ZNF300 C12orf57 HGD NPAS3 VAMP8 PHF2 ALKBH2 OTUD6B CCL28 TMEM50A ZNF711 TMPRSS4 TXNDC9 WASF1 CEP162 GJB2 MGST2 CYBA DDX60 DCLK2 TMOD2 FNDC10 LONRF2 TOX ARL15 PKIA GPX1 PCDH19 LURAP1L XPO5 NT5E MAGED2 SLC2A1 CETN3 SUSD2 ZNF570 TOX3 DMTN H3C7 MXRA5 CCN1 KIF20B PACS2 SOWAHB ATP5MC1 TCF7L1 EYA2 SYCP2 SRF CCDC34 CIB1 APRT ACP3 SLC16A14 VIT GARRE1 PI3 SAMD4B WFDC2 B3GALT1 KCNQ3 ITGA2 LOXL2 OPHN1 SLC25A23 IFIT3 RAD51D JMY ADA RBIS ECH1 BCL9L HSD17B11 SDF2L1 RPE DOCK5 FN1 EMP1 KIAA1958 GSK3A ITGB3 ARHGDIA SNRPB WNK2 CEBPG CP H3C1 CYP4F11 DNAJC8 LRFN3 LLGL1 ALDOC DYRK1B SLC20A1 LAMA3 FNBP1 ISG15 TMEM47 COX8A PROCR SAMHD1 PYROXD1 IFI27 TUBB4A PGAP1 ACTBL2 OAS1 MANF IFITM1 CDK6 MNS1 TMT1A MTURN BLTP3A DENND1A SELENBP1 TIMM50 BCAP31 IFI44L ATF3 FKBP2 MAP3K10 TIGD1 DNAJC3 OTULINL FOXC1 MGAT5B IFITM3 GPRC5A ZNF585A CENPE PLXND1 RADX P4HA1 MCTP1 ST6GALNAC2 CNPY2 PAGE5 EID2 CYP24A1 MARVELD1 AR TAS2R14 KMT2B CLSTN2 POTEF AREG MAP1LC3B2 NAGA HSPA2 PROSER3 RNF181 YAE1 SOCS7 ZNF512B AGTPBP1 POTEE IRF8 CDRT15L2 P2RY6 ZFP36L1 MKX TMEM208 GPAT3 NFATC2 HMMR TJP1 NID2 PBX1 TSPAN1 IL18 SEMA3C SFXN2 IFI6 STEAP4 ZNF527 PTX3 ARL6IP1 FRMD5 ATP2B2 KCNS1 SRI RNF44 LAMP3 OPRPN EPAS1 VAX2 TCF3 TLR3 USP27X PBK ESF1 SMURF2 NIBAN1 TMPRSS15 LYPD1 SLC1A3 TPK1 CENPH TMEM178B TCIM ORMDL2 CXCL10 LPCAT2 IL1R2 POGZ H2AC12 SLC25A28 SLPI LIN28B ZNF415 TEX15 ANO5 CENPI FGF12 CD40 CTSB NUPR2 CIZ1 PRRC2A IGFBP2 TK1 SIPA1L3 MAB21L3 UACA CDA KIAA1549L PARD3B BCL11A DHRS9 MAP1B CPM C1GALT1C1L MFSD2A DERL2 TGM5 CDK14 SLC50A1 ZNF93 XDH CPEB2 CAPN6 GDA SIX4 EBP EPGN NOX4 TK2 KLHL29 DUSP6 C1S PRKAA2 ICAM1 NDUFA6 FOLR1 KDM6B PTPN14 MTSS2 H2BC14 CLDN10 ABL1 CCN5 STC1 RAPGEF1 BST2 TCEAL9 ZCCHC2 STAC H2AC4 RPL41 CDC25B TDRD5 SLCO5A1 EPC1 H3C11 RFX7 EDNRA HCAR1 XAGE2 COX7B2 MX1 ANKH GLI2 RIMS1 MRPL22 GFRA1 IGFBP5 ARHGAP26 SLC26A2 PRR36 HMGN3 ABHD4 C19orf47 MECOM FRAS1 TGM2 F2RL2 AHR HOXB2 ZNF331 HSD17B14 LY6E KIF1A ADGRE5 RNF144B GLA MAPDA PYCARD CXCL8 CNOT3 CTSE CCDC18 PDE5A SSBP1

Column: 41389_2019_150_MOESM10_ESM.doc-0-TARGET_Gene
Caption: Supplementary Table 4
Genes (5): NIBAN1 FN1 CTCFL AR GAPDH

Column: 41389_2019_150_MOESM7_ESM.docx-0-SYMBOL
Caption: Supplementary Table 1
Genes (187): ACP3 LIX1 LSM12 SLC2A1 SLC6A9 OS9 ZYX ANKRD40 GUCA2B CENPE PTPRM LYPD1 UGCG ALDOC RAD51D ATAD5 TIA1 SPDYA GABRA2 PDK1 SLCO5A1 TOX SH3GL1 TCF7L1 KDM6B ADAMTS15 MGAT5B PLEKHS1 ARHGDIA PGS1 DUSP10 TMPRSS4 RPL41 LAMP3 ANGPTL1 ADGRE5 EEIG1 BCL9L ATRX HECTD2 CAPN6 GK5 KRT80 TMT1A GOLGB1 LY6K LRIG3 SAMD4A SELENBP1 SERPINA1 GRN MVB12B DMTN HAPLN3 MTSS2 STYX ZNF385A CDC25B FERMT2 SLC1A3 HMGN1 TRIM14 MORC3 TAS2R14 KCNQ3 UBQLN1 SPAG17 XPO5 WASL ELF4 EGR1 VIPAS39 NIBAN1 FN1 BNIP3 PCGF2 RIN3 MXRA5 SLC12A2 KDR MNS1 KIF20B CCL28 EIF5A2 EHD4 ADRB2 AR ACTBL2 PLXDC2 ABHD4 DNAH11 EMP2 NUPR2 BHLHE41 ABCG1 ASPM NF2 TEX15 MAP1B TENT5C POTEE MSLN LRCH2 CCDC30 ANKRD34B NACC1 ZNF444 NT5E TMEM100 CNOT3 CP MAB21L3 BMPR1B NPAS2 MKX H2AC4 NMNAT2 CLDN1 CEBPG MKNK2 NQO1 GFRA1 SPIRE1 CILP EYA2 CLU SLCO4C1 DDX39B C1RL OTULINL ME1 ANPEP PXK TMEM268 LPAR3 ABO GDF15 LIN28B STAC RNF144B ATF3 GSK3A AKAP9 ERN1 ZCCHC2 CPM LONRF2 PLAGL2 MYL9 PDE4D PTBP3 TMEM208 SYCP2 FOXC1 MAPDA SOAT1 TK1 SSX1 P4HA1 SMAD3 ABCA5 PBX1 RAPH1 TTC14 ADAMTS1 SLC2A4RG TMEM47 SDC3 RFX7 ARL8A PLCD3 IGFBP2 MAL P3H2 TPT1 ULBP1 ETV4 CACNG4 ZNF300 PCK2 SPATA6L USP27X RAB11FIP4 COX8A WFDC2 USP31 CIZ1
